Paper: PMC9842679 (part 1 of 6)
Gene lists read by software from the paper's tables and supplementary files (Rummagene). Names were converted to human gene symbols, whatever the organism studied; row order is not kept.

Column: 41421_2022_490_MOESM13_ESM.xlsx-HCM-Unnamed_2
Caption: among subpopulations in vivo for each condition based on the snRNA-seq data (Supplementary Table **S12**)  Table S12
Genes (150): ADGRE5 ALCAM ANGPT1 ANGPT2 ANGPTL1 ANGPTL2 ANXA1 APP BDNF BMP4 BMP5 BMP6 C3 CADM1 CADM3 CCL2 CCL5 CD22 CD226 CD34 CD46 CD48 CD6 CD69 CD86 CD99 CDH2 CDH5 CLEC2B CLEC2D COL1A1 COL1A2 COL4A1 COL4A2 COL4A3 COL4A4 COL4A5 COL4A6 COL6A1 COL6A2 COL6A3 COL6A6 COL9A3 CSF1 CSPG4 CX3CL1 CXCL12 DLL1 DLL4 DSC2 EFNA1 EFNA5 EFNB2 EGF ENTPD1 ESAM F11R FGF1 FGF2 FGF7 FGF9 FN1 GAS6 GRN GZMA HGF HLA-DMA HLA-DMB HLA-DPA1 HLA-DPB1 HLA-DQA1 HLA-DQB1 HLA-DRA HLA-DRB1 HLA-DRB5 HLA-E HLA-F HSPG2 ICAM1 ICAM2 IGF1 IL16 IL34 ITGB2 JAG1 JAG2 JAM2 JAM3 KITLG L1CAM LAMA2 LAMA3 LAMA4 LAMA5 LAMB1 LAMB2 LAMC1 LGALS9 MPZ MPZL1 NAMPT NCAM1 NCAM2 NECTIN2 NECTIN3 NEGR1 NRG2 NRG3 NRXN1 NRXN3 NTF3 OCLN PDGFA PDGFB PDGFC PDGFD PECAM1 PGF POSTN PROS1 PTN PTPRC PTPRM RELN SELL SEMA3A SEMA3B SEMA3C SEMA3D SEMA3G SEMA4D SEMA6A SEMA6B SPP1 TGFB1 TGFB2 THBS1 THBS2 THBS4 TNFSF10 TNFSF13B TNXB VEGFA VEGFB VEGFC VEGFD VSIR WNT2B WNT5B WNT9A

Column: 41421_2022_490_MOESM13_ESM.xlsx-HCM-Unnamed_3
Caption: among subpopulations in vivo for each condition based on the snRNA-seq data (Supplementary Table **S12**)  Table S12
Genes (112): ACKR1 ACKR3 ADORA2B ALCAM ALK AXL C3AR1 CADM1 CADM3 CD22 CD226 CD244 CD28 CD34 CD36 CD4 CD44 CD47 CD55 CD6 CD72 CD74 CD99 CD99L2 CDH2 CDH5 CSF1R CX3CR1 CXCR4 DAG1 DSG2 EGFR EPHA2 EPHA3 EPHA4 EPHA7 EPHB1 EPHB2 EPHB4 ERBB3 ERBB4 ESAM F11R F2R FGFR1 FLT1 FLT4 FPR1 FZD3 FZD4 FZD6 HAVCR2 ICAM1 ICAM2 IGF1R IGSF11 INSR ITGAL JAG1 JAM2 JAM3 KDR KIT KLRB1 KLRC2 KLRK1 L1CAM LILRB1 LILRB3 MERTK MET MPZ MPZL1 MRC1 NCAM1 NCAM2 NECTIN2 NEGR1 NLGN1 NOTCH1 NOTCH2 NOTCH3 NOTCH4 NTRK2 NTRK3 NUCLEOLIN OCLN PARD3 PDGFRA PDGFRB PECAM1 PILRA PLXNA2 PLXNA4 PLXNB2 PLXND1 PODXL PTPRC PTPRM PTPRZ1 SDC2 SDC4 SELP SORT1 SV2B SV2C TEK TLR4 TNFRSF10A TNFRSF13B TNFRSF13C VCAM1

Column: 41421_2022_490_MOESM13_ESM.xlsx-HCM-Unnamed_7; 41421_2022_490_MOESM14_ESM.xlsx-HCM_HEALTHY_cellChat-Unnamed_1
Caption: among subpopulations in vivo for each condition based on the snRNA-seq data (Supplementary Table **S12**)  Table S12
Genes (45): ADGRE5 ALCAM APP CD22 CD226 CD34 CD46 CD48 CD6 CD86 CD99 CDH5 CHDH CRYGC CSPG4 EGF ENTPD1 ESAM F11R FN1 GRN HGF IGF1 IL16 ITGB2 KIT L1CAM MPZ NAMPT NCAM1 OCLN PECAM1 PROS1 PTN PTPRC PTPRM RELN SELL SEMA3F SPP1 THBS1 TNFSF10 TNFSF13B VEGFA VSIR

Column: 41421_2022_490_MOESM13_ESM.xlsx-HEALTHY-ligand
Caption: among subpopulations in vivo for each condition based on the snRNA-seq data (Supplementary Table **S12**)  Table S12
Genes (105): ADGRE5 AGT ANGPT1 ANGPT2 APP BMP5 BMP6 C3 CADM1 CD46 CD99 CDH2 CDH5 COL1A1 COL1A2 COL4A1 COL4A2 COL4A3 COL4A4 COL4A5 COL4A6 COL6A1 COL6A2 COL6A3 COL6A6 CSPG4 DLL4 EFNA5 EFNB2 EGF ESAM FGF1 FGF18 FGF2 FGF7 FGF9 FN1 GAS6 HLA-DMB HLA-DPA1 HLA-DPB1 HLA-DQA1 HLA-DRA HLA-DRB1 HLA-DRB5 HLA-E HSPG2 ICAM1 ICAM2 IGF1 IL16 IL34 ITGB2 JAG1 JAG2 JAM2 JAM3 KITLG L1CAM LAMA2 LAMA3 LAMA4 LAMA5 LAMB1 LAMB2 LAMC1 MPZL1 NAMPT NCAM1 NCAM2 NECTIN3 NEGR1 NRG1 NRG2 NRG3 NRXN1 NRXN3 NTF3 PDGFA PDGFB PDGFC PDGFD PECAM1 PROS1 PTN PTPRC PTPRM RELN SEMA3A SEMA3B SEMA3C SEMA3D SEMA3G SEMA4D SEMA6A TGFB1 TGFB2 THBS4 TNXB VEGFA VEGFC VEGFD VSIR WNT2B WNT9A

Column: 41421_2022_490_MOESM13_ESM.xlsx-HEALTHY-receptor
Caption: among subpopulations in vivo for each condition based on the snRNA-seq data (Supplementary Table **S12**)  Table S12
Genes (70): AGTR1 AXL CADM1 CD36 CD4 CD44 CD47 CD55 CD74 CD99 CD99L2 CDH2 CDH5 CSF1R DAG1 EGFR EPHA3 EPHA4 EPHA7 EPHB1 EPHB4 ERBB3 ERBB4 ESAM FGFR1 FLT1 FLT4 GP6 ICAM1 ICAM2 IGF1R IGSF11 INSR ITGAL JAG1 JAM2 JAM3 KDR KIT KLRC2 KLRK1 L1CAM MERTK MPZL1 MRC1 NCAM1 NCAM2 NECTIN2 NEGR1 NLGN1 NOTCH1 NOTCH2 NOTCH3 NOTCH4 NTRK2 NTRK3 PDGFRA PDGFRB PECAM1 PILRA PLXNA2 PLXNA4 PLXNB1 PLXND1 PTPRM PTPRZ1 SDC2 SDC4 SV2B TEK

Column: 41421_2022_490_MOESM13_ESM.xlsx-HEALTHY-pathway_name
Caption: among subpopulations in vivo for each condition based on the snRNA-seq data (Supplementary Table **S12**)  Table S12
Genes (30): ADGRE5 AGT APP CD46 CD99 CDH5 CHDH CSPG4 EGF ESAM F11R FN1 IGF1 IL16 ITGB2 KIT L1CAM MPZ NAMPT NCAM1 PECAM1 PROS1 PTN PTPRC PTPRM RELN SEMA3F THBS1 VEGFA VSIR

Column: 41421_2022_490_MOESM5_ESM.xlsx-CM-Unnamed_6
Caption: clustering grouped the cardiomyocytes into two subpopulations: CM1 and CM2 (Fig. 2a; Supplementary Table **S4**)  Table S4
Genes (60): ACTA1 ADGRL2 ADGRL3 AGBL4 ANKRD1 ARHGAP24 ATRNL1 AUTS2 BCL2 BDNF CCBE1 CNTNAP3B CORIN CPNE4 CREB5 CSGALNACT1 EDIL3 EXOC6B FBN2 FGF12 FHL2 FRMD4B GPC5 GRAMD1B GRID2 GRIK2 GRXCR2 HECW2 IL1RAPL1 KCNMB2 KIF26B LAMA2 LRMDA MACROD2 MGAT4C MTSS1 MYL12A MYL2 NCALD NPPA NPPB NTN1 PDE7B PEBP4 PLCE1 PPP1R12B PRELID2 PROS1 PRR16 RABGAP1L SAMD12 SLC44A5 SPATS2L SPHKAP TMEM178B TOGARAM2 WDPCP XIRP2 XPR1 ZNF536

Column: 41421_2022_490_MOESM5_ESM.xlsx-FB-gene
Caption: clustering grouped the cardiomyocytes into two subpopulations: CM1 and CM2 (Fig. 2a; Supplementary Table **S4**)  Table S4
Genes (343): ABCA9 ABCC9 ABI3BP ACKR3 ACSM3 ADAM19 ADAMTS12 ADAMTS17 ADAMTS3 ADAMTS5 ADAMTSL1 ADAMTSL2 ADGRB3 ADGRL3 ADH1B AEBP1 AFF3 ALDH1A2 AMPH ANGPT1 ANK3 ANO3 APCDD1 APOE ARHGAP15 ARHGAP24 ARHGAP28 ARHGAP6 ARHGEF28 ART4 BICD1 BMPER C3 C6 C7 C8orf34 CACNA2D3 CADM1 CAMK1D CATSPERB CCBE1 CCDC102B CCDC3 CCDC80 CCN2 CD55 CDH11 CDK8 CDON CEMIP CFD CFH CGNL1 CHST11 CHST9 CHSY3 CLSTN2 CMKLR2 CNTN4 CNTN5 CNTNAP2 COL12A1 COL14A1 COL1A1 COL21A1 COL3A1 COL6A6 COL8A1 COLEC12 CP CPE CPXM2 CRACD CREB5 CRIM1 CST3 CYP1B1 CYP7B1 CYSLTR2 DACH1 DAPK1 DCLK1 DDAH1 DEPTOR DGKB DGKI DHRS3 DIO2 DISC1 DLG2 DLGAP1 DOCK4 DPYSL3 DSCAML1 EDIL3 EDNRA EFEMP1 EGFR ELN ELOVL2 ENAH EPAS1 EPHA6 ERG EYA2 FAP FBLN1 FBN1 FGF14 FGF7 FGFBP2 FHIT FLRT2 FMNL2 FN1 FOS FRAS1 FRMPD4 GASK1A GEM GFPT2 GLIS1 GNA14 GPC3 GPC5 GPC6 GRK5 GSE1 GSN GUCY1A1 HAPLN1 HAS2 HECW2 HIVEP3 HMCN1 HRH1 HS6ST2 HTR4 HUNK IGF1 IGFBP5 IGFBP6 IL16 IL1RAPL1 IL34 ITGA1 ITGA8 ITGA9 ITGBL1 ITIH5 KALRN KAZN KCND2 KCND3 KCNIP1 KCNMA1 KCNMB2 KCNN3 KCNQ5 KCNT2 KIAA1217 KIAA1671 KIRREL3 KLF2 LDB2 LDLRAD3 LDLRAD4 LEF1 LEPR LIFR LMCD1 LMOD1 LMX1A LRFN5 LRP1B LRRTM4 LSAMP LTBP2 LUM MACROD2 MAGI1 MAGI2 MAMDC2 MAML3 MAP1B ME1 MEDAG MEOX1 MEOX2 METTL24 MFAP4 MFAP5 MGAT4C MGP MICAL2 MID1 MME MPPED2 MT-ATP6 MT-CO2 MT-CO3 MT-CYB MXRA5 MYO10 MYO1D MYO5B NALF1 NAV2 NAV3 NCAM1 NCAM2 NDST4 NEDD9 NHS NHSL1 NKD1 NMD3 NOX4 NPAS3 NPR3 NREP NRG1 NRG3 NRK NRP1 NRXN3 NTM NTN4 NTRK2 NTRK3 OSBPL10 OSMR PALLD PAMR1 PCDH7 PCOLCE2 PCSK5 PDE10A PDE3A PDE3B PDE7B PDGFC PDGFD PDZRN3 PDZRN4 PI16 PIR PLCB1 PLCH1 PLCL1 PLCXD3 PLEKHG1 PLPP1 PLXDC2 PLXNA4 PODXL POSTN PPARG PRDM6 PRICKLE1 PRKD1 PTGDS PTGIS PTPRQ PTPRT PXDNL RAI14 RASGRF2 RBFOX1 RGS5 RGS7BP RIPOR3 ROR2 RUNX1 RUNX2 S100A6 SCARA5 SCN7A SDC2 SDK1 SEMA3C SEMA3D SERPINE2 SETBP1 SEZ6L SFRP4 SGIP1 SH3RF3 SLC16A12 SLC16A9 SLC1A2 SLC20A1 SLC24A3 SLC44A5 SLC4A4 SLC8A1 SLIT3 SMAD6 SMOC2 SNED1 SPON1 ST8SIA1 STEAP4 STK38L STOX2 SUGCT SULF1 SULF2 SVEP1 SVIL SYN3 SYNPO2 TANC1 TANC2 TC2N TGFB2 THBS4 THSD4 TIAM1 TIMP1 TIMP3 TLL2 TMEM132C TMTC2 TNC TOP6BL TRHDE TRIM9 TRPM3 TSC22D1 TSHZ2 TWIST2 TXNRD1 UACA UAP1 USP53 VCAN VEGFC VGLL3 XYLT1 ZBTB7C ZDHHC14 ZNF804B

Column: 41421_2022_490_MOESM5_ESM.xlsx-vEC-gene
Caption: clustering grouped the cardiomyocytes into two subpopulations: CM1 and CM2 (Fig. 2a; Supplementary Table **S4**)  Table S4
Genes (583): ABCB1 ABCC4 ABCG2 ABLIM3 ACE ACKR1 ACKR3 ACTN1 ADAM19 ADAMTS1 ADAMTS6 ADAMTS9 ADAMTSL1 ADAMTSL3 ADGRG6 ADGRL2 ADIRF AFAP1L2 AGBL1 AGPAT5 AKAP12 ALCAM ALDH1A2 ALPL AMD1 ANGPT2 ANKRD33B APLF APLNR ARHGAP18 ARHGAP22 ARHGAP24 ARHGAP6 ARHGEF28 ARID5B ARK2C ARL15 ARMC9 ATP13A3 ATP2A3 ATP8A1 AVEN BAALC BACH1 BACH2 BCL2 BIRC3 BMERB1 BMP6 BMX BNC2 BOC CA4 CA8 CABLES1 CACNA1C CACNA2D1 CALCRL CAMK1D CARMIL1 CATSPERB CC2D2B CCDC178 CCDC3 CCDC85A CCDC91 CCL14 CCL2 CCN1 CCSER1 CD36 CD83 CDH11 CDH13 CDHR3 CDK14 CDK19 CDYL2 CELF2 CEMIP2 CFAP54 CFH CHRM3 CHST11 CHST15 CHSY1 CHSY3 CLDN11 CLDN5 CLIC5 CLMN CLVS1 CMKLR1 CMSS1 CNKSR3 CNTNAP3 COL12A1 COL15A1 COL27A1 COL4A1 COL4A2 COL8A1 COLEC12 CPAMD8 CPM CPXM2 CREB5 CREM CRIM1 CRPPA CRTAC1 CSGALNACT1 CTDSPL CTTNBP2 CUBN CX3CL1 CXCL12 CXCR4 CYP46A1 CYP7B1 CYRIA CYSLTR1 DACH1 DAPK1 DAPK2 DCLK1 DDAH1 DDX60L DENND2B DENND5B DEPP1 DEPTOR DGKD DGKI DISP1 DIXDC1 DKK2 DLG2 DOCK5 DOCK8 DPH6 DPP4 DPYSL3 DRC11 DSCAML1 DTD1 DTNA E2F3 EDN1 EDNRB EFNA5 EFNB2 EGFLAM EGR1 ELN ELOVL7 ENG ENPP2 ENTPD1 EPB41 EPB41L3 EPB41L5 EPHB1 EPS8 EPSTI1 ERBB4 ESM1 ETV1 EXT1 EYA2 EYS FAM171A1 FANCC FAP FAR2 FBLIM1 FBLN2 FBLN5 FBN1 FBXO34 FGF12 FGF13 FGF2 FGGY FHIT FILIP1 FLRT2 FLT1 FMNL2 FN1 FRMD3 FRMD4B FRMPD4 FUT8 GAB1 GAS2L3 GATA6 GCNT1 GCNT2 GIPC2 GJA1 GJA4 GJA5 GLIS3 GMDS GNA14 GNAI1 GNG12 GNG2 GNLY GPATCH2 GPC4 GPRIN3 GRM3 GSE1 GUCY1A1 GULP1 HDAC9 HDX HECW2 HERC6 HEY1 HEY2 HIVEP2 HMCN1 HMCN2 HRH1 HS2ST1 HS3ST1 ICAM1 IDO1 IFI44L IGFBP3 IGFBP5 IGFBP7 IL16 IL18R1 IL1R1 IL33 IMMP2L INHBB INSR IQCJ-SCHIP1 IQGAP2 IQSEC1 IRAK2 ITPR1 IVNS1ABP JAG1 JAZF1 JUNB KAZN KCNB1 KCNE3 KCNIP4 KCNJ2 KCNN2 KCNN3 KCNQ3 KCNT2 KCTD12 KDR KIT KLHL29 KLHL4 L3MBTL4 LAMA2 LAMA3 LAMA4 LAMB1 LDLRAD3 LEPR LHX6 LIFR LNX1 LOXHD1 LPCAT2 LPL LRRC1 LRRC3B LRRC49 LRRK1 LURAP1L LYST MACROD2 MAGI2 MAMDC2 MAML2 MAML3 MAN1A1 MAP3K13 MAST4 MCTP1 MCUB MECOM MEDAG MEIS2 MEOX1 MEOX2 MET MGLL MGP MICAL2 MINDY4 MLLT3 MLPH MMP16 MPPED2 MRAS MRC2 MRTFB MSR1 MT-CO1 MT-CO2 MT-CO3 MT-CYB MTHFD1L MX2 MYEF2 MYO10 MYO1B MYO1D MYO5A MYOF MYRIP NAALADL2 NALF1 NAMPT NAV3 NEBL NEDD4L NEO1 NETO2 NEURL1B NHS NHSL1 NIBAN1 NKAIN2 NLGN1 NLGN4Y NOS1AP NOX4 NPAS3 NPR3 NR2F2 NR5A2 NRG3 NRP1 NRP2 NTN1 NTRK2 NUAK1 NUDT4 OPN5 OSBPL10 OSBPL3 OTUD7A OVCH1 P3H2 PAPSS2 PARD3 PARP8 PAWR PBX1 PCDH11X PCDH11Y PCDH17 PCSK5 PDE10A PDE3B PDE4B PDE4D PDE7B PDE8B PDGFD PDIA5 PDZRN3 PELI2 PGF PGM5 PIK3R3 PKD1L1 PKP4 PLA1A PLAGL1 PLAT PLCB4 PLCL1 PLCXD3 PLD1 PLEKHA7 PLPP1 PLVAP PLXNA4 POSTN PPARG PPM1H PPM1L PPP1R9A PRAG1 PRCP PRDM1 PRDM16 PRELID2 PRICKLE1 PRICKLE2 PRKAG2 PRKD1 PROSER2 PRSS23 PTCHD4 PTGIS PTPRE PTPRJ PTPRN2 PTPRR PUS7 RAB3C RAI14 RAMP3 RANBP17 RAPGEF4 RAPGEF5 RARB RASSF2 RCSD1 RDH10 RFX8 RGCC RGL1 RGS6 RIPK2 RNF144B RNF152 RNF180 RNF220 RNF24 ROBO1 ROR1 RORA RPS6KA5 RUNDC3B SAMD12 SAMD4A SAMD5 SAT1 SCD5 SCFD2 SCRN1 SEC14L1 SELP SEMA3D SEMA3G SEMA6A SEMA6D SERPINE2 SERTAD2 SESN3 SETBP1 SGIP1 SGK1 SH3PXD2B SH3RF1 SH3RF2 SH3RF3 SHANK2 SHROOM2 SIDT1 SIPA1L2 SLC12A2 SLC17A3 SLC1A4 SLC22A23 SLC25A21 SLC35F2 SLC44A5 SLC45A4 SLC4A4 SLC4A7 SLC6A6 SLC8A1 SLC9C1 SLCO2A1 SLCO2B1 SLFN12L SLIT2 SMAD1 SMAD6 SMAD9 SMYD3 SNCAIP SNED1 SNTB1 SNTG2 SOX5 SOX6 SPECC1 SPSB1 SRGAP1 SSUH2 ST3GAL5 ST3GAL6 ST6GAL1 ST8SIA4 ST8SIA6 STC1 STK32B STXBP6 SULF1 SULT1B1 SUPT3H SV2B SV2C SVIL SYCP2L SYNJ2 SYT1 TACR1 TANC2 TC2N TFPI TGFB2 TGFBR3 TGM2 THRB THSD7A TLE1 TLE4 TLL1 TMC1 TMEM131L TMEM163 TMEM178A TMEM178B TMEM233 TMEM51 TMTC1 TMTC2 TNFAIP3 TNFAIP8 TNFRSF19 TNS3 TOX TOX2 TP63 TPD52 TPD52L1 TPK1 TPO TPST1 TRABD2B TRAF3 TRIM2 TRIM5 TSHZ2 TSPAN2 TSPAN5 TUSC3 UBE2E2 UBTD1 ULK4 UNC5B USP54 VCAM1 VCAN VEGFC WARS1 WDR27 WNT2B WNT9B WWTR1 XKR4 XKR6 ZBTB7C ZDHHC14 ZFHX3 ZFPM2 ZNF385D ZNF521 ZNF608 ZNF704 ZNF710 ZPBP

Column: 41421_2022_490_MOESM5_ESM.xlsx-Pericyte-gene
Caption: clustering grouped the cardiomyocytes into two subpopulations: CM1 and CM2 (Fig. 2a; Supplementary Table **S4**)  Table S4
Genes (76): ACTN1 ADGRL3 AKAP6 ANGPT1 ARHGAP15 ARHGAP24 ATP8B1 BCL2 CACNB2 CALCRL CCDC3 CDH13 CHSY3 COL12A1 COL14A1 COL25A1 COL4A1 COL4A2 CREB5 CRIM1 CSRNP3 CTNNA3 DDAH1 DGKH ENAH ENPP1 EXT1 FHL5 FLT1 FN1 GPC6 GPR176 GRID2 IMMP2L IQCJ-SCHIP1 ITGA1 KCNIP4 LAMA3 MAP2 MB21D2 MCU MYH11 MYH15 MYO1E MYOCD NGF NLGN1 NTN4 OLFML2B PALM2AKAP2 PDE3A PEAK1 PELI2 PIEZO2 PLD5 PLPP1 PRR16 RCAN2 RGS6 SAMD4A SCN3A SDC2 SEMA5B SGIP1 SIPA1L2 SLC16A12 SLC38A11 SLCO3A1 SLIT3 STAC SVEP1 SYTL2 TBC1D12 TGFB2 UACA ZFHX3

Column: 41421_2022_490_MOESM5_ESM.xlsx-SMC-gene
Caption: clustering grouped the cardiomyocytes into two subpopulations: CM1 and CM2 (Fig. 2a; Supplementary Table **S4**)  Table S4
Genes (341): ABCC9 ACSS3 ACTA2 ACTB ACTG2 ADAMTS1 ADAMTS12 ADAMTS6 ADAMTSL3 ADARB1 ADGRB3 AEBP2 AFF3 AGMO AKAP6 ANGPT1 ANK3 ANKS1B ANTXR1 APBA1 ARHGAP15 ARHGAP18 ARHGAP26 ARHGEF10L ARHGEF6 ASTN1 ATP8B4 BICD1 BMP5 C12orf75 C8orf34 CADPS2 CALCRL CC2D2B CCDC102B CCDC190 CCN4 CD36 CD38 CDH11 CDH2 CDK6 CELF2 CERS6 CHRM3 CNN1 CNNM2 CNTN4 COL14A1 COL24A1 COL8A1 COPG2 CPEB2 CRIM1 CRISPLD2 CSGALNACT1 CSRNP3 CSRP1 CTNNA3 CYP7B1 CYSLTR2 DAAM1 DACH1 DENND2A DGKB DGKG DISC1 DLC1 DLG2 DMD DOCK3 DOCK4 DOCK8 DOCK9 DPYSL3 DSCAML1 DTNA DYNC1I1 EDIL3 EGFLAM ELL2 ELN ELOVL2 ELP4 ENAH ENOX1 ENPEP ENTPD1 EPHA3 EPM2A EPS8 ERBB4 ETV6 EXT1 FAM13C FAT3 FBXL2 FBXO32 FGF1 FHL1 FHOD3 FLNA FLNB FMNL2 FNBP1L FRAS1 FREM1 FRMD3 FRMD4A FSTL4 FXYD6 FYN FZD3 GALNT18 GDAP1 GFOD1 GHR GLS GPC6 GPR176 GPRIN3 GRIN2A GUCY1A2 HMCN1 HMGCLL1 HNMT ID4 IGF1R IGFBP5 IL1RAPL1 ITGA1 ITGA8 ITGA9 ITPK1 JAK2 KAZN KCNMA1 KCNT2 KITLG L3MBTL4 LAMA2 LAMA3 LAMA4 LBH LDB2 LDB3 LDLRAD4 LGR6 LIN7A LPP LRMDA LRRC8C LTBP1 LZTS1 MACROD2 MAGED1 MAGI1 MAGI2 MAGI3 MAML3 MAN1A1 MAN1C1 MAOB MAP3K8 MAPK10 MBNL1 MICAL2 MICAL3 MID1 MINDY4 MITF MMP16 MN1 MOB3B MPP7 MTHFD1L MYH10 MYH11 MYL2 MYO1B MYO1E NAALADL2 NAV1 NAV2 NCALD NCAM2 NCKAP5 NET1 NGF NHSL1 NHSL2 NKD1 NPAS3 NPNT NRG3 NRXN3 NTRK2 NTRK3 P2RY14 PAG1 PALLD PALM2AKAP2 PARM1 PARP8 PBX3 PCDH17 PCDH7 PCDH9 PCED1B PCSK5 PDE10A PDE1C PDE4D PDE4DIP PDE7B PDE9A PDGFC PDK3 PDK4 PDLIM3 PDLIM5 PDZD2 PDZRN3 PDZRN4 PEAK1 PELI2 PHACTR1 PIGN PITPNC1 PLA2G5 PLCB1 PLCL1 PLD5 PLPP3 PLXDC1 PLXDC2 PLXNA2 POU6F2 PPP1R9A PRDM16 PRELID2 PREX2 PRICKLE1 PRKACB PRLR PROCR PRR16 PRUNE2 PTGER3 PTGIS PTPRD PXDNL QTMAN RAD51B RALGPS2 RASSF3 RBM20 RBPMS RERG RGL1 RGS5 RGS6 RGS7BP RHOJ RIMS1 RIN3 RIPOR3 RNF150 RNF152 RNLS ROBO1 ROR1 RUNX1T1 RYR2 SAMD4A SAMD5 SASH1 SCD5 SCN3A SCN4B SCN7A SDK1 SEMA3D SEMA5A SEMA6D SGCD SGK1 SGSM1 SH3KBP1 SH3RF1 SH3RF3 SHROOM3 SIPA1L1 SLC12A2 SLC16A12 SLC16A7 SLC22A3 SLC38A11 SLC4A4 SLCO5A1 SORBS1 SORBS2 SOX6 SPARC SPOCK1 SSH2 ST6GAL2 STAC STAT4 STK38L SULF1 SUSD5 SVIL SYNPO2 TAGLN TET3 TFPI TGM2 THBS1 THBS4 THRB THSD7B TMEM131L TNFAIP8 TPM2 TRABD2B TRPC4 TRPC6 TSC22D1 UACA UNC13C VPS13A WDR49 XYLT1 YAP1 ZBTB46 ZBTB7C ZDHHC14 ZEB1 ZNF438 ZNF521

Column: 41421_2022_490_MOESM5_ESM.xlsx-immuneCell-gene
Caption: clustering grouped the cardiomyocytes into two subpopulations: CM1 and CM2 (Fig. 2a; Supplementary Table **S4**)  Table S4
Genes (356): ABCA1 ABCA6 ACAP1 ACP3 ACTN1 ADAMTS17 ADARB1 ADGRE2 ADGRE5 ADGRG1 ADGRG5 AHCYL2 AHR AIM2 ANK3 ARHGAP10 ARK2C ASTN2 ATP10A AUTS2 B3GAT1 BACE2 BACH1 BACH2 BASP1 BCAT1 BICDL1 BIRC3 BLK BNC2 BTLA C12orf42 CACNA2D3 CADPS2 CAMK4 CAMKMT CATSPERB CBLB CCDC141 CCNG2 CD163L1 CD1C CD300E CD36 CD83 CD9 CDHR3 CDK14 CDK6 CELSR1 CENPK CEP128 CEP78 CHSY3 CLEC5A CLIC4 CLNK CNR2 COBLL1 COL19A1 COLEC12 CPM CPPED1 CTSB CUBN DENND5B DMGDH DMXL2 DNM1 DSCAML1 EBF1 ECE1 EDA EEIG1 EFNA5 EGR1 ELL2 ELOVL6 EML6 ENPP2 ENTPD1 EPB41L1 ERN1 EXT1 F13A1 FAAH2 FAM107B FAM169A FAM20A FAM20C FCER1A FCGR3A FCMR FCN1 FCRL1 FCRL6 FGF13 FGL2 FGR FHIP1A FKBP5 FLT3 FMNL2 FOS FOXO1 FOXO3 FOXP2 FPR3 FRY GCH1 GFOD1 GK5 GLCCI1 GLIS3 GLYATL1 GNLY GPAT3 GPC5 GPNMB GPR160 GPR39 GZMB HDAC9 HIVEP1 HIVEP3 HLA-DPA1 HLA-DQB1 HRH1 HS2ST1 HTR7 IGF1 IGSF21 IL12RB2 IL13RA1 IL18R1 IL1R2 IL21R IL2RB IL7R INPP4B INPP5F ITSN1 KCNK13 KCNQ3 KLHL29 KLRC3 KLRD1 KLRF1 KLRG1 L3MBTL4 LARP1B LDLRAD3 LEF1 LGMN LGR6 LIMS1 LINC02798 LINGO2 LIPC LLGL2 LPAR1 LPCAT2 LPL LRFN2 LST1 LTB LYN LYVE1 LYZ MACC1 MAGED1 MAMDC2 MAML3 MAN1A1 MAN1C1 MAP3K7CL MAP7 MARCHF3 MAST4 MCC MCUB ME1 MEGF9 MFHAS1 MGAM MITF MLLT3 MPP7 MPPED2 MRC1 MRPL1 MS4A1 MSRA MT-CO1 MT-ND1 MT-ND2 MT-ND3 MTSS1 MYO1D MYO1E MYO6 NAMPT NAV1 NAV2 NCAM1 NCF1 NCKAP5 NCR1 NEGR1 NELL2 NFIA NHSL1 NIBAN3 NKG7 NOL4L NPAS3 NRP1 NUGGC OSBPL10 OSBPL5 OTUD7B OXNAD1 P2RY12 PAM PARM1 PAX5 PBX4 PCSK5 PDE4B PDE4D PDE7A PDE7B PDGFC PELI2 PHLPP1 PID1 PIP5K1B PLD1 PLEK PLEKHG1 PLPP1 PMP22 POU2AF1 PPARG PPM1L PRF1 PRKCA PRR5L PRSS23 PTCH1 PTGER3 PTPRK RAB27B RAB30 RAD51B RALGPS2 RAPGEF5 RASAL2 RASGRF2 RASGRP3 RBPJ RETREG1 RGL1 RGS3 RGS9 RHEX RNF144A RNF144B RNF150 RNF157 RPH3AL S100A4 SASH1 SAT1 SCN9A SDK1 SELENOP SEMA3C SGCD SGMS2 SGSM1 SH3RF1 SH3RF3 SHISAL2A SIPA1L1 SLAMF1 SLC11A1 SLC22A15 SLC22A23 SLC24A4 SLC38A6 SLC40A1 SLC41A2 SLC4A4 SLC9A9 SLCO3A1 SLCO4C1 SNED1 SNX24 SPATS2 SPECC1 SPNS3 SPOCK2 SPON2 SPP1 SPRED1 SSBP3 SSPN ST18 ST8SIA1 ST8SIA6 STAP1 STARD13 STAT1 STEAP1B STRBP STX11 SUPT3H SYN3 SYT1 TAF4B TANC2 TCF7 TCF7L2 TENM4 TENT5C TESPA1 TET1 TEX9 TFDP2 TGFBR3 THRB TMEM51 TMTC2 TNFRSF21 TNS3 TPM4 TPRG1 TRABD2A TSPAN5 TSPOAP1 TTC28 TXK TXNDC5 UBASH3A UBASH3B UGCG VCAN WNT5B WWP1 XRCC4 YES1 ZAP70 ZBTB46 ZNF215 ZNF618

Column: 41421_2022_490_MOESM5_ESM.xlsx-Neuronal-gene
Caption: clustering grouped the cardiomyocytes into two subpopulations: CM1 and CM2 (Fig. 2a; Supplementary Table **S4**)  Table S4
Genes (73): AK5 ALDH1A1 ALK ARHGAP20 ASTN2 BMPR1B CA3 CADM2 CHL1 CHST9 CIT CLU COL28A1 CSMD2 CYP27C1 DLEU7 EPHA7 ERBB3 FAM135B FRAS1 FRMD5 GALR1 GINS3 GPM6B GRIA1 GRID2 GRIK2 GRIK3 IGSF11 IL1RAPL2 INSC KCNB2 KCNH8 KCNK5 KIRREL3 L1CAM LRRC7 LYPD6 MAL MEGF10 NKAIN3 NRXN1 NRXN3 NTM PAPPA PCSK2 PLAT PLCH1 PLP1 PRIMA1 PTPRZ1 RALGPS2 RASGEF1C RORB S100B SEMA3C SEMA6D SHC4 SHISA9 SLC35F1 SLC5A7 SLITRK6 SORCS1 SORCS3 SPP1 SRCIN1 ST6GALNAC5 STK32A TENM3 TMEM132B VGLL3 XKR4 ZNF536

Column: 41421_2022_490_MOESM5_ESM.xlsx-lEC-gene
Caption: clustering grouped the cardiomyocytes into two subpopulations: CM1 and CM2 (Fig. 2a; Supplementary Table **S4**)  Table S4
Genes (30): ANGPT2 C6orf141 CCL21 CFAP54 CHRDL1 CHST15 CRTAC1 DCDC2C DNASE1L3 EPHB1 GNAT3 GPM6A GRIN2B HS3ST1 KCTD16 KIF26B KLHL14 MMRN1 NR2F1 NRG3 NTN1 OSBP2 PIEZO2 PKHD1L1 SEMA3A SEMA3D SV2B TBX1 TP63 TSPEAR

Column: 41421_2022_490_MOESM9_ESM.xlsx-FB-Gene
Caption: according to the changes in centrality, i.e., biological importance in the GRN (Supplementary Table **S8**)  Table S8
Genes (1416): AAMDC ABAT ABCA3 ABCA5 ABCA6 ABCA8 ABCA9 ABI3BP ABLIM1 ABO ACACB ACBD3 ACKR3 ACSL3 ACSM1 ACSM3 ACSS1 ACTB ACTG1 ACTN1 ACTR3 ACVRL1 ADA ADA2 ADAM12 ADAM19 ADAM33 ADAMTS14 ADAMTS17 ADAMTS2 ADAMTS5 ADAMTS6 ADAMTSL2 ADCY1 ADCY7 ADCYAP1R1 ADD3 ADGRB3 ADGRD1 ADGRE2 ADGRL3 ADH1B ADM ADO ADRA1B AEBP1 AFAP1 AFAP1L2 AFDN AFF1 AGAP1 AGMO AGTR1 AHCTF1 AHNAK AHR AIF1L AKAP13 AKAP6 AKR1C2 AKT3 ALDH18A1 ALDH1A1 ALDH1A2 ALDH1A3 ALDH2 ALDH3A2 ALPK3 AMOTL2 AMZ1 ANGPT1 ANGPT2 ANGPTL2 ANK3 ANKRD1 ANKRD10 ANKRD11 ANKRD44 ANKS1B ANKUB1 ANO1 ANO3 ANTXR2 ANXA5 AOX1 APBA1 APBB2 APCDD1 APCDD1L APLNR APOD APOE APOL3 APP ARF4 ARFGAP1 ARFGEF2 ARFIP1 ARHGAP1 ARHGAP10 ARHGAP21 ARHGAP24 ARHGAP26 ARHGAP29 ARHGEF10 ARHGEF28 ARHGEF3 ARHGEF37 ARHGEF40 ARID1A ARID1B ARID5B ARK2C ARL15 ARL5A ARL6IP5 ARMCX3 ARMCX5-GPRASP2 ARPC5 ARRB1 ASAP1 ASAP3 ASB16 ASPN ASXL3 ATF7 ATG101 ATOH8 ATOSA ATP10A ATP13A3 ATP1A1 ATP5F1E ATP8A1 ATP8B1 ATP8B3 ATRAID ATXN1 AXL AZIN2 B2M BACH2 BBOX1 BCAP29 BCAR3 BCAT1 BCHE BCL2 BCL3 BCL9L BGN BHLHE40 BHLHE41 BICD1 BMERB1 BMP4 BMP8A BMPER BMPR2 BNIP3L BPTF BSG BTBD3 BTG1 BTN3A1 C11orf58 C1GALT1 C1QTNF1 C1R C1S C1orf21 C22orf23 C3 C3orf70 C5orf24 C6 C7 C8orf34 CACNA1C CADM1 CALCOCO2 CALCRL CALD1 CALM1 CALR CALU CAMK1D CAMTA1 CAP2 CAPN2 CAPRIN2 CARMIL1 CASTOR2 CATSPER2 CATSPERB CAVIN2 CBFA2T2 CBFA2T3 CBLB CCBE1 CCDC102A CCDC117 CCDC136 CCDC34 CCDC68 CCDC8 CCDC80 CCL11 CCL2 CCN2 CCND3 CCSER1 CD14 CD248 CD34 CD36 CD59 CD63 CD81 CD9 CDC42EP2 CDC50B CDH11 CDH13 CDH19 CDK14 CDK2 CDK6 CDK8 CDKAL1 CDKN1B CDKN1C CDON CEBPD CECR2 CELF2 CEP126 CEP170 CFAP161 CFD CFH CFI CFL1 CFLAR CGGBP1 CGNL1 CHCHD2 CHD7 CHN1 CHPF CHRDL1 CHST15 CHST6 CHST9 CHSY3 CIITA CILP CIRBP CKAP4 CLEC14A CLIC1 CLMN CMKLR1 CMYA5 CNOT3 COL12A1 COL14A1 COL15A1 COL16A1 COL18A1 COL1A1 COL1A2 COL28A1 COL3A1 COL4A1 COL4A2 COL4A3 COL4A4 COL4A5 COL5A2 COL6A1 COL6A6 COLEC12 COLGALT2 CORO1C CORO2B CORO6 COX6A1 COX8A CPEB2 CPM CPT1A CPXM2 CRACD CREB1 CREB3L1 CREB3L2 CREB5 CRELD1 CRIP1 CRISPLD2 CRTC1 CRY1 CRYBG3 CSF1 CSRNP1 CSRNP3 CSRP1 CST3 CSTPP1 CTIF CTNNA3 CTSF CTSO CUEDC1 CUX1 CXCL12 CXXC5 CYP1B1 CYP4B1 CYP4V2 CYP4X1 CYP4Z1 CYSLTR2 CYTH1 CYTH3 DAAM1 DAB2IP DACH1 DACT1 DACT3 DALRD3 DAP DCHS2 DCLK1 DCN DDAH1 DDHD1 DDR2 DDX17 DDX3X DDX5 DENND1A DENND2A DENND5A DENND6A DGKB DGKI DHFR DHRS3 DIAPH1 DIAPH2 DIO2 DIS3L2 DISC1 DIXDC1 DKK3 DLC1 DLG1 DLK1 DMD DMTF1 DNAJB11 DNAJC7 DNM3 DOC2B DOCK1 DOCK10 DOCK4 DOCK5 DOCK6 DOCK7 DOCK8 DOK5 DPH6 DPYSL3 DRAM1 DST DTX4 DYNC1I1 DYNLL1 DYRK2 DZIP1L EBF1 EBF2 ECE1 ECHDC2 ECM1 EDA EDIL3 EDNRA EDNRB EEA1 EEF2 EFCC1 EFEMP1 EFHD1 EFNA5 EGFR EGLN3 EGR2 EHBP1 EID1 EIF1 EIF3B EIF5 ELF1 ELF4 ELN ELOB ELOVL5 EMC7 EMILIN1 EMILIN3 EMP2 ENAH ENC1 ENO1 EPB41L2 EPHA3 EPHA6 EPHB2 ERG ERI2 ESR1 ETV5 ETV6 EVL EXTL3 EYA2 EYS EZH1 F2R F2RL1 F2RL2 FADS2 FAIM2 FAM107B FAM110B FAM162B FAM163A FAM171A1 FAM193A FAM3C FAP FARP1 FAT1 FAT4 FBLIM1 FBLN1 FBLN2 FBLN5 FBN1 FBXL7 FBXO42 FEZ1 FGD4 FGF1 FGF12 FGF14 FGF2 FGF7 FHL2 FIBIN FIGN FKBP5 FKBP7 FMNL2 FMNL3 FMO1 FMO2 FN1 FNDC1 FNIP1 FNIP2 FOSL2 FOXL1 FOXN3 FOXO1 FOXO3 FOXP1 FOXP4 FOXS1 FPGS FRMD3 FSD1L FSHR FTH1 FTL FUT8 FXYD1 FXYD6 FZD2 FZD8 G0S2 GADD45GIP1 GALNT10 GALNT16 GALNT17 GALNT18 GALNT2 GALNT7 GAPDH GAREM1 GARRE1 GART GAS7 GASK1A GDAP1L1 GDF6 GDF7 GDPD5 GEM GFRA1 GHR GIGYF1 GLCE GLI2 GLIPR2 GLIS1 GLIS3 GLRX GLS GNAQ GNAS GNG11 GNG2 GOLGA3 GPC3 GPC6 GPER1 GPHN GPNMB GPR153 GPR176 GPR68 GPSM2 GPT2 GRIK2 GRK5 GRM5 GRXCR2 GSE1 GSN GTF2IRD2B GUCY1B1 GXYLT2 H2AZ1 H3-3B H4C16 HDAC2 HDAC7 HECW2 HEG1 HEY1 HGF HHATL HIC1 HIF3A HIP1 HIVEP1 HIVEP2 HLA-A HLA-B HLA-C HLA-E HMCN1 HMCN2 HMGN1 HNMT HNRNPAB HNRNPH3 HNRNPK HNRNPLL HNRNPR HOMER1 HS3ST1 HS3ST3A1 HS3ST3B1 HS6ST2 HSP90B1 HSPA5 HSPA8 HSPH1 HTR4 HTRA3 ICA1L ID2 ID3 ID4 IDI1 IER5L IFI27 IFITM3 IFNGR1 IGF1 IGF1R IGFBP2 IGFBP4 IGFBP5 IGFBP6 IGSF10 IGSF8 IL15RA IL17RD IL1R1 IL1RAPL1 IL33 IL34 IL4R IL6R IMMP2L IMPA2 ING1 INSR IQGAP2 IRAK3 IRF1 ISLR ITGA1 ITGA11 ITGA6 ITGA9 ITGBL1 ITIH5 ITM2A ITM2B ITM2C ITPR1 ITSN1 JAK1 JMJD1C JPH1 JUN JUNB JUND KALRN KANK1 KAZN KCNA2 KCNE4 KCNIP1 KCNMB1 KCNMB2 KCNMB4 KCNN3 KCTD12 KCTD8 KDM4B KHDRBS3 KIAA0513 KIAA1755 KIRREL1 KIRREL3 KITLG KLF10 KLF12 KLF15 KLF2 KLF5 KLF9 KLHL24 KLHL25 KLHL5 KMT2C KRT10 LAMA2 LAMA4 LAMB1 LAMC1 LAMP2 LAPTM4A LCLAT1 LDB2 LDB3 LDLR LDLRAD3 LDLRAD4 LEF1 LENG8 LEPR LFNG LGALS1 LGALS3BP LHFPL2 LHFPL6 LIFR LIMD1 LIPG LMCD1 LMNA LMO3 LMO7 LMX1B LOXL1 LOXL2 LOXL3 LPCAT2 LPCAT3 LPP LRCH1 LRIF1 LRIG1 LRP1 LRRC28 LRRC8C LRRC8D LRRFIP1 LRRFIP2 LRRTM4 LSAMP LSP1 LTBP1 LTBP2 LTBP4 LUM MACF1 MAGED2 MAK MAMDC2 MAML2 MAML3 MAN1A1 MAOA MAP1B MAP2K6 MAP3K4 MAP3K5 MAP7D1 MAPK6 MARCKS MATCAP2 MAU2 MBNL1 MBNL3 MBOAT1 MBP MBTD1 MCF2L2 MDFI MED13L MEF2A MEGF6 MEOX1 METAP1 MFAP4 MFAP5 MFGE8 MGAT5 MGP MGST1 MIF MKLN1 MLIP MLLT3 MMP2 MN1 MOB3B MOXD1 MRFAP1 MRTFA MT-ATP6 MT-CO1 MT-CO2 MT-CO3 MT-CYB MT-ND1 MT-ND2 MT-ND3 MT-ND4 MT-ND5 MTHFD2L MTSS1 MTSS2 MTUS1 MUSK MXI1 MXRA5 MYBPC3 MYEF2 MYH10 MYH13 MYH7 MYH7B MYL12B MYL6 MYO10 MYO18B MYO1D MYO1E MYO5B MYO7A MYOF MYOM1 MYOM2 MYOZ2 NAALAD2 NAALADL2 NAB1 NALCN NALF1 NASP NAV1 NAV3 NCAM1 NCAM2 NCK2 NCOA1 NCOA2 NDN NDUFA13 NDUFB2 NEBL NECAB1 NEDD4L NEGR1 NEK10 NEK6 NEO1 NES NFASC NFATC1 NFIA NFIB NFKBIZ NGF NGFR NHSL2 NIBAN1 NIBAN2 NICOL1 NID1 NID2 NINJ2 NKD2 NLK NME2 NMNAT2 NNMT NOCT NOTCH3 NOVA1 NOX4 NPAS3 NPPC NR3C1 NR3C2 NREP NRG1 NRK NRP1 NRXN3 NSD2 NT5C2 NTF3 NTRK1 NTRK2 NUP43 NXPE3 OAF OGN OPHN1 OSBPL10 OST4 OTUD7A OVCH1 P2RY1 P4HA2 PAG1 PAK1 PALLD PAM PAN3 PAPLN PAPPA PARD3 PBX1 PBX3 PC PCBP1 PCGF2 PCGF5 PCNX1 PCOLCE PCOLCE2 PCSK5 PDE10A PDE3A PDE3B PDE4B PDE4DIP PDE5A PDE7A PDE7B PDGFD PDGFRA PDGFRB PDGFRL PDIA3 PDLIM3 PDLIM5 PDS5B PDZD2 PDZRN3 PDZRN4 PFKFB4 PGAP1 PGRMC1 PHLDB1 PHLDB3 PIAS1 PID1 PIK3C2B PIK3R1 PITPNM2 PKIG PLA2G5 PLAC9 PLAGL1 PLCB1 PLCB4 PLCG2 PLCL1 PLCXD3 PLD1 PLEKHA5 PLEKHA8 PLEKHG1 PLEKHG2 PLEKHG5 PLEKHH2 PLEKHH3 PLOD2 PLPP3 PLSCR3 PLXDC1 PLXDC2 PLXND1 PMEPA1 PMP22 PNISR PNPLA7 PNRC1 PODNL1 POFUT4 POSTN POT1 PPIA PPIB PPM1B PPP1R12B PPP1R15B PPP6R2 PRAF2 PRAG1 PRDM6 PRELP PREX2 PRICKLE1 PRKACA PRKAG2 PRKAR1A PRKCH PRKG1 PRMT2 PRR16 PRR5 PRR5L PRRC2C PRRX1 PRRX2 PRSS23 PSAP PSD3 PSMA7 PTBP3 PTEN PTGDS PTGER3 PTGFR PTGFRN PTGIR PTGIS PTGS1 PTP4A3 PTPDC1 PTPN13 PTPN4 PTPRD PTPRE PTPRG PTPRJ PTPRS PURG PWWP2A PWWP3B PXDN PXDNL QPCT QRICH2 QSOX1 QTRT1 R3HDM4 R3HDML RAB11A RAB11FIP5 RAB31 RAB6A RAB6B RAB8B RABAC1 RACK1 RAI1 RAI14 RALGPS2 RASAL2 RASEF RBFOX1 RBFOX2 RBM20 RBM25 RBMS1 RBMS3 RBPJ RBPMS RCAN1 RCSD1 REEP3 RELA RERE RERG RET RETREG3 RFTN2 RFX8 RFXAP RGMA RGS17 RGS4 RGS5 RHBDD2 RHBDL2 RHOBTB3 RHOJ RHPN2 RIN2 RNASE4 RNASEK RND3 RNF103 RNF115 RNF144A RNF157 RNF19B RNF2 RNF24 RO60 ROR1 ROR2 RORA RRAGA RREB1 RRP8 RSRP1 RTKN RTKN2 RTRAF RUNX1 RUNX2 RUSC2 RXRA RXRG RYR2 RYR3 S100A10 S100A11 S100A4 S100A6 SAMD11 SAMD5 SAMHD1 SANBR SAP18 SASH1 SCARA5 SCCPDH SCD5 SCN7A SDC2 SDF4 SDK1 SEC16A SEC24D SEL1L3 SELENOM SELENOP SEMA3C SEPTIN11 SEPTIN6 SERHL2 SERINC5 SERP1 SERPINE1 SERPINE2 SERPINF1 SERPING1 SERPINH1 SERTAD4 SESN3 SESTD1 SETBP1 SEZ6L SFRP4 SGCE SGIP1 SH3BGRL3 SH3BP4 SH3D19 SH3RF1 SHF SHOC1 SHROOM4 SIPA1L1 SKI SKIC2 SKIL SLC16A2 SLC1A2 SLC1A7 SLC20A1 SLC24A2 SLC25A45 SLC26A4 SLC38A1 SLC44A5 SLC4A4 SLC4A8 SLC60A2 SLC7A8 SLC8A1 SLC9A9 SLCO2B1 SLF2 SLFN11 SLFN13 SLIT3 SMAD1 SMAD3 SMAD6 SMAD9 SMARCA5 SMCO4 SMIM14 SMIM15 SMIM3 SMO SMOC2 SNAI2 SNCAIP SND1 SNRNP70 SNTB1 SNTB2 SOBP SOD1 SOD3 SORBS1 SORBS2 SORCS1 SORT1 SOX5 SOX6 SOX9 SPAAR SPACA6 SPARC SPARCL1 SPATA13 SPATA6 SPATS2L SPDYE1 SPHK1 SPIN3 SPOCK1 SPON1 SPRED2 SPRY2 SPSB4 SPTBN1 SPTLC2 SRP14 SRPX2 SRSF7 SSBP2 SSBP3 SSC5D SSH1 SSH2 SSPN SSR3 SSR4 ST3GAL1 ST3GAL4 ST3GAL5 ST6GAL2 ST8SIA1 STAMBPL1 STARD13 STARD4 STAT1 STAT3 STIM2 STK10 STK17B STK38 STON2 STOX2 STT3B STUM STX2 STXBP5 STXBP6 SULF1 SULF2 SUPT3H SUSD1 SUSD4 SYNJ2 SYNPO2 SYTL2 TAF4 TANC1 TANC2 TANK TAX1BP3 TBC1D1 TBC1D4 TBC1D8B TBX20 TC2N TCF21 TCF25 TCF4 TCF7L1 TCF7L2 TCFL5 TDRD9 TECRL TENM4 TES TFDP2 TFEB TGFB2 TGFB3 TGFBR1 TGFBR3 TGOLN2 THBD THBS2 THBS4 THRB THSD4 THSD7A THUMPD1 TIA1 TIGAR TIMM10B TIMP1 TIMP2 TIMP3 TJP1 TJP2 TLE4 TLL2 TLN2 TLR4 TMA7 TMBIM6 TMED2 TMEM109 TMEM119 TMEM132C TMEM135 TMEM144 TMEM150C TMEM176A TMEM176B TMEM263 TMEM33 TMEM39A TMEM43 TMEM59 TMEM87B TMPO TMSB10 TMSB4X TMTC1 TMTC2 TNC TNFAIP6 TNFRSF19 TNFRSF21 TNNI3 TNNT2 TNRC6A TNRC6B TOP6BL TOX2 TP63 TPCN1 TPD52 TPM1 TPT1 TRAF3 TRERF1 TRHDE TRIB2 TRIL TRIM62 TRIM73 TRIM9 TRMT112 TRPA1 TRPS1 TSC22D1 TSC22D2 TSC22D3 TSHZ2 TSLIG2 TSPAN13 TSPYL5 TTC7A TTL TTLL7 TTN TULP4 TUSC3 TWIST1 TWIST2 TXNIP TXNRD1 TYR UACA UAP1 UBB UBC UBE2E2 UBE2I UBQLN1 UBTD1 UCHL1 UGP2 UNC5B USP33 USP53 USP54 UST UVSSA VASH2 VCAN VDR VEGFD VEZF1 VGLL3 VIM VIPR2 VIT VOPP1 VSIR WASF3 WDR27 WDR41 WNK2 WWOX WWTR1 XBP1 XG XKR6 XPO1 YAF2 YWHAH YWHAQ ZBTB16 ZBTB20 ZBTB46 ZBTB7C ZEB1 ZFHX3 ZFP36L2 ZFPM2 ZKSCAN1 ZNF208 ZNF263 ZNF318 ZNF33B ZNF365 ZNF423 ZNF430 ZNF431 ZNF438 ZNF493 ZNF516 ZNF521 ZNF532 ZNF559 ZNF565 ZNF592 ZNF595 ZNF597 ZNF600 ZNF611 ZNF697 ZNF708 ZNF714 ZNF726 ZNF83
